Paper: PMC9052432 (part 2 of 2)
Source: Rummagene, which extracts columns of genes from supplementary tables. Genes are given as human symbols even where the study used another organism, and not in the table's order.

Column: szac008_suppl_supplementary_table_s1.docx-9-CA2_1
Caption: distinct clusters (Fig. 4A-C). The findMarkers function found the marker genes for each cluster (**Supplementary Table S1**)  Click here for additional data file
Genes (57): FAIM GUCA1C PPP1CC PCBP4 ECHDC2 ATP5MC1 PKM COX17 NR2F6 SEZ6L2 NEUROG1 TMEM14B LMOD1 RD3 RP1 SLC17A7 LAPTM4B ABHD14A NEUROD1 PROM1 NT5DC2 MAP1LC3A CNTNAP2 CHCHD2 UQCC2 IFI27L2 NME1 ZNF385A STX3 KIF2A CHCHD10 NTM CALCOCO2 TPD52 SYP GNAT2 CPLX4 MIF CC2D2A NDUFB1 NEDD4L UGCG NRN1 CPLX3 RBP3 PHOX2A PTP4A3 ARL6IP5 IMPDH1 TMEM54 FAM107A PARP1 PRDX1 PEX5L OLFM1 TAFA4 SNAP25

Column: szac008_suppl_supplementary_table_s1.docx-10-NHP2_1
Caption: distinct clusters (Fig. 4A-C). The findMarkers function found the marker genes for each cluster (**Supplementary Table S1**)  Click here for additional data file
Genes (57): RND3 DCT HOXB7 ARL4D CRABP1 ELAVL4 SNCA PPA1 SOX11 TMSB10 ALDOC THRB SOX7 PAQR4 HOXB3 MLXIP HOXB4 ANKRD33B STMN4 HOXB8 NSG1 COX7B SLC38A1 SYT4 HOXB2 CBLN1 JPT1 TUBA1A CHRNA3 VTN AGAP1 NOVA1 TUBB2B DNER UCHL1 TSPAN7 GAP43 STMN2 MLLT11 TMX4 PLTP HOXB9 TMA7 TUBB2A HOXB6 CYP26B1 PRXL2A DCX HOXB5 EYS CD24 C1QTNF4 RTN1 PCSK1N INSR BASP1 PKIB

Column: szac008_suppl_supplementary_table_s1.docx-11-POU3F1
Caption: distinct clusters (Fig. 4A-C). The findMarkers function found the marker genes for each cluster (**Supplementary Table S1**)  Click here for additional data file
Genes (35): TSHZ2 CCNG2 NEFM RCOR2 TCEAL7 CALM2 NETO1 MAP1B BTG1 IRX6 CA10 IGFBP5 APP NICOL1 LHX4 SLC38A11 CAMK2N1 ANK3 ADCYAP1 FEZF2 LY6H PRPH TMEM215 SYT1 CDKN1C PLPPR3 ZNF385B CADPS CALM1 EEF1A2 RALYL BTBD8 BEX2 C3orf70 CRYBG3

Column: szac008_suppl_supplementary_table_s1.docx-11-POU3F1_1
Caption: distinct clusters (Fig. 4A-C). The findMarkers function found the marker genes for each cluster (**Supplementary Table S1**)  Click here for additional data file
Genes (57): IGFBP5 CA10 EEF1A2 TCEAL7 KIF5C NREP RCOR2 ZNF385B CRYBG3 IGSF21 GSG1 TPD52 CELF4 CDKN1C CRMP1 CAMK2N1 RBFOX2 NEUROD4 CADPS FEZF2 MAP1B FABP7 ANK3 BEX2 RALYL TMEM215 NETO1 NSG2 NEFM BTG1 LHX4 IRX6 NRXN1 PCBP4 VSX1 BTBD8 TSHZ2 CCNG2 INSM1 C3orf70 FNBP1L APP PLPPR3 SYT1 PKIA CALM2 GNG3 NICOL1 SYP SLC38A1 OTX2 ADCYAP1 PRPH CALM1 TAGLN3 C11orf96 LY6H

Column: szac008_suppl_supplementary_table_s1.docx-12-ZFHX41
Caption: distinct clusters (Fig. 4A-C). The findMarkers function found the marker genes for each cluster (**Supplementary Table S1**)  Click here for additional data file
Genes (42): HEBP1 S100A11 COL1A2 COL3A1 LXN S100A6 KRT12 ADIRF SPARC LGALS1 KRT19 RPS12 DCN ANXA1 TPM2 CRYAB CXCL14 IGFBP6 NPR3 TAGLN PMEL TIMP3 COL1A1 IGFBP4 FN1 CHGB ID3 KRT17 LYPD2 FTH1 MGP PPFIA2 S100A4 S100A10 B2M RPL41 APOE LUM ANXA2 KRT13 HSPB1 SLITRK6

Column: szac008_suppl_supplementary_table_s1.docx-12-ZFHX4
Caption: distinct clusters (Fig. 4A-C). The findMarkers function found the marker genes for each cluster (**Supplementary Table S1**)  Click here for additional data file
Genes (56): MGP LGALS1 PPFIA2 HSPA1A KRT13 KRT17 LYPD2 IGFBP7 SPARC CPE HSPB1 TIMP3 DCN LXN COL1A2 COL3A1 ANXA2 APOE PIK3R1 CRYAB GSG1 NPR3 RPL41 ADIRF S100A6 S100A10 ID3 CHGB GSN SPCS1 SLITRK6 LUM SOX4 FN1 CAMK2N1 ANXA1 IGFBP6 PTGDS KRT12 S100A4 SERPINF1 IGFBP4 HEBP1 KRT19 IFITM3 RPS12 COL1A1 TPM2 CXCL14 FTH1 PMEL TAGLN PPP1CC IGFBP5 B2M S100A11

Column: szac008_suppl_supplementary_table_s1.docx-13-FAM57B
Caption: distinct clusters (Fig. 4A-C). The findMarkers function found the marker genes for each cluster (**Supplementary Table S1**)  Click here for additional data file
Genes (55): DCX CABP7 KIF5C CD24 PRKDC TMSB10 STMN2 NAGK CASP3 HOXB2 SOX4 PLEKHB1 ELAVL3 DDAH2 UCHL1 NHLH1 GNG3 ELAVL2 NNAT MYLK ARL4D TUBA1A DYNLT1 GNG4 TUBB2B EEF1A2 KLHL35 STMN4 DNER MLLT11 IER5L JUND TCEAL7 MAP1B DLK1 RND3 ROBO3 GAP43 ELAVL4 BASP1 SOX11 MAFB GADD45A CRABP1 CDKN1C JPT1 TAGLN3 ANK3 PPP1R14B TMSB4X CRYBG3 INSM1 RBP1 TMEM54 CNTN2

Column: szac008_suppl_supplementary_table_s1.docx-15-ID3
Caption: distinct clusters (Fig. 4A-C). The findMarkers function found the marker genes for each cluster (**Supplementary Table S1**)  Click here for additional data file
Genes (56): PTGDS VIM LGALS3 CHPF GOLIM4 SERPINI1 DHRS3 TIMP1 TMOD1 CD99 IGFBP7 SCRG1 TKT ID4 CFI SKAP2 LAPTM4B PTN CLU ITM2B B2M ANGPTL4 IGFBP2 MGST1 PLTP FAM181B S100B ANXA2 RGMA AGT POSTN IGFBP5 CD9 PRCP CDO1 METRN NFIA ITM2A HOXB9 GFAP HOXB7 IFITM3 BAALC CST3 SERPINE2 SAT1 CEBPD HOPX APOE PDLIM3 A2M CNN3 PSAP HOXB8 S100A10 CYP26A1

Column: szac008_suppl_supplementary_table_s1.docx-16-LMO4
Caption: distinct clusters (Fig. 4A-C). The findMarkers function found the marker genes for each cluster (**Supplementary Table S1**)  Click here for additional data file
Genes (32): ID2 GAS6 HILPDA HSPA5 FRZB CD63 DCLK1 NTRK2 RPS27L BRINP1 CA14 COXFA4L2 NLRP11 SFRP4 CHL1 SELENOM ARL4A SRI CD81 ATP6AP2 ATP6V0E1 ZIC1 SNX3 C1orf54 VCAN F3 G0S2 ATP1A2 PON2 PPP1R17 TSC22D4 MT-ND3

Column: szac008_suppl_supplementary_table_s1.docx-16-LMO4_1
Caption: distinct clusters (Fig. 4A-C). The findMarkers function found the marker genes for each cluster (**Supplementary Table S1**)  Click here for additional data file
Genes (55): C1orf54 ZFP36L2 ATP1A2 TSC22D4 TUBB2A MT-ND3 G0S2 NLRP1 GPC3 ID2 ARL4A GPM6B JUNB RPL41 HILPDA COXFA4L2 GAS6 NTRK2 PPP1R17 RARRES2 BRINP1 SOX2 LY6H ZIC1 HSPA5 FXYD6 CD63 HSPB1 F3 ATP6AP2 GSN IGFBP4 PON2 ID1 GNG11 ATP6V0E1 CYP26B1 CA14 SFRP4 SPARC FRZB CP DCLK1 VCAN ATP1B2 SELENOM SNX3 PLAAT3 CD81 VEGFA LGALS1 NOVA1 CHL1 SRI RPS27L

Column: szac008_suppl_supplementary_table_s1.docx-17-HMMR
Caption: distinct clusters (Fig. 4A-C). The findMarkers function found the marker genes for each cluster (**Supplementary Table S1**)  Click here for additional data file
Genes (38): DTYMK CENPE HMGB3 ECT2 DUT PIMREG KNSTRN AURKB MXD3 PLK1 RRM1 ATAD2 MIS18BP1 SMC2 TAGLN2 NDC80 KIF23 NMU CKAP2L LSM5 CENPK HELLS ZWINT RTKN2 RAD21 CENPU GTSE1 RAN ASF1B AURKA NCAPG TMPO CENPA H2AZ2 CDCA3 FBXO5 MZT1 TROAP

Column: szac008_suppl_supplementary_table_s1.docx-17-HMMR_1
Caption: distinct clusters (Fig. 4A-C). The findMarkers function found the marker genes for each cluster (**Supplementary Table S1**)  Click here for additional data file
Genes (56): CENPE FAM111B ASCL1 PRSS23 CDCA3 NUCKS1 TMPO DTYMK DUT HES1 H2AZ2 AURKA LSM5 CCND1 NDC80 HELLS GTSE1 RRM1 BTG3 NCAPG HMGB1 HMGN2 PMAIP1 KIF23 ATAD2 RTKN2 SMC2 AURKB CENPK GPM6B ZWINT RAN CENPU MXD3 TROAP PLEKHA1 MZT1 PLK1 KNSTRN CENPA H4C3 NMU VSTM2B FBXO5 FOS RAD21 ASF1B MIS18BP1 VIM CKAP2L TAGLN2 HMGB3 ANP32E PIMREG TUBB4B ECT2

Column: szac008_suppl_supplementary_table_s1.docx-18-SYNE2
Caption: distinct clusters (Fig. 4A-C). The findMarkers function found the marker genes for each cluster (**Supplementary Table S1**)  Click here for additional data file
Genes (31): GINS2 RGS11 PRC1 TMSB15A BUB1 KNL1 CLGN RRM2 DBF4 MCM7 DEPDC1 CDCA8 DNAJC9 TTK NASP RAD51AP1 KIF11 RACGAP1 BUB3 SIVA1 SPC25 NAP1L1 TUBB6 CALM3 FAM111A FEN1 TACC3 CENPH EZH2 ESCO2 SGO1

Column: szac008_suppl_supplementary_table_s1.docx-18-SYNE2_1
Caption: distinct clusters (Fig. 4A-C). The findMarkers function found the marker genes for each cluster (**Supplementary Table S1**)  Click here for additional data file
Genes (57): SIVA1 TMSB15A TUBB6 GINS2 RRM2 SGO1 KIF11 TACC3 ESCO2 PRC1 PDE6H CLGN MCM7 CDCA8 ZFP36L2 GUCA1B ARR3 KCNV2 KNL1 E2F1 SCG3 VXN GMNN FEN1 BUB1 HMGB2 DNAJC9 GADD45A ZFP36L1 GUCA1A NASP RS1 NAP1L1 BUB3 DEPDC1 NT5DC2 FABP5 AHI1 RCVRN AKAP9 CALM3 SOX2 EZH2 CDKN2C CXCR4 CPE GGH FAM111A JUNB CENPH DBF4 TTK GNB3 RAD51AP1 SPC25 HES6 RACGAP1

Column: szac008_suppl_supplementary_table_s4.docx-0-Unnamed_0; szac008_suppl_supplementary_table_s4.docx-0-gene
Caption: RB1-null organoids were integrated with those from homozygous patient organoids (Supplementary Fig. S19A and **Table S4**)  Click here for additional data file
Genes (56): VIM CYP1B1 OAF TTYH1 PAX2 NDP MOB3B IGSF21 IFITM2 SFRP1 TF TRH CYP26A1 AKAP12 GSN CRYM NEUROD4 CD9 LAMP5 DNER SLC15A3 PAX8 NEUROG1 ZFP36L1 METRN ITGB8 CRABP1 DKK3 PLP1 GPX3 SLC1A3 WIF1 HES1 CLU FABP7 COL2A1 UBE2S AKAP9 CDH6 GAS1 LIMCH1 AGL SFRP2 FZD5 SOX2 RTN4 SRPRB THY1 GPC3 ENO2 PTN SPP1 GAD2 DIO3 COL18A1 ANGPTL1

Column: szac008_suppl_supplementary_table_s4.docx-1-STMN1
Caption: RB1-null organoids were integrated with those from homozygous patient organoids (Supplementary Fig. S19A and **Table S4**)  Click here for additional data file
Genes (49): MGARP NEUROD1 STMN2 OTX2 GADD45G IFITM3 SOX4 AIPL1 LGALS3 PDE6H UBE2C NRL BAALC CADPS RXRG DPYSL3 MAP1B SLC38A5 TLCD3B RRAD QDPR SCG3 H4C3 CRX VXN TUBB4B HMGA1 GPM6B TOP2A GADD45A CPE GNB3 ATP1A3 DCT ZFP36L2 PDC UNC119 CENPF RCVRN TULP1 MEIS2 SYP AMER2 HMGB2 HES6 TPH1 BASP1 PCBP4 CHCHD2

Column: szac008_suppl_supplementary_table_s4.docx-1-STMN1_1
Caption: RB1-null organoids were integrated with those from homozygous patient organoids (Supplementary Fig. S19A and **Table S4**)  Click here for additional data file
Genes (57): CADPS TLCD3B AMER2 CRX SOX4 NEUROD1 DKK3 LGALS3 TUBB4B SYP STMN2 GADD45G IFITM2 CYP26A1 QDPR BASP1 OTX2 TULP1 HMGA1 UNC119 IFITM3 TOP2A UBE2C PDC GADD45A MGARP MAP1B SLC38A5 RCVRN AIPL1 BAALC SPP1 PDE6H RXRG DPYSL3 MEIS2 ATP1A3 HES6 SCG3 TTYH1 H4C3 PCBP4 RRAD VIM CHCHD2 VXN TPH1 GNB3 DCT CPE ZFP36L2 HMGB2 NRL DIO3 GPM6B ZFP36L1 CENPF

Column: szac008_suppl_supplementary_table_s4.docx-2-SOX2
Caption: RB1-null organoids were integrated with those from homozygous patient organoids (Supplementary Fig. S19A and **Table S4**)  Click here for additional data file
Genes (56): PTPRZ1 SOX4 TOP2A PLP1 ATP1A3 MAP2 UNC119 UBE2S SEZ6L2 SLC38A1 MEIS2 PCBP4 NEUROD4 TULP1 GADD45A CLU HMGA1 CRX DAPL1 DPYSL3 TUBB4B CENPF PTH2 PTTG1 OLFM1 NUSAP1 DCBLD2 HES6 TF FSTL5 BASP1 MDK OTX2 CADPS SLC38A5 VXN CD24 AKAP9 TUBA4A SYP UBE2C MLLT11 IGSF21 CRMP1 COL1A1 PLEKHA1 ENO2 RXRG CHCHD2 RRAD PRSS23 TPH1 RTN4 MAP1LC3A GADD45G HMGB2

Column: szac008_suppl_supplementary_table_s4.docx-3-AMER2
Caption: RB1-null organoids were integrated with those from homozygous patient organoids (Supplementary Fig. S19A and **Table S4**)  Click here for additional data file
Genes (47): SLC38A5 PIK3R1 MPP4 NRL GUK1 OTX2 SLC1A7 STMN2 CRX RBP3 CPE EPS8 PTPN13 GNGT2 TLCD3B NR2E3 TULP1 CABP5 SCG3 ATP1A3 IMPG2 FSTL5 RRAD GNB3 AANAT UNC119 NEUROD1 DCT RCVRN TUBB4B RP1 H4C3 ROM1 TUBA4A MYO9A MAP2 PDC GNAT1 ALDOC SYP KCNV2 PTP4A3 CPLX4 AIPL1 NEUROG1 PCBP4 PDE6H

Column: szac008_suppl_supplementary_table_s4.docx-4-AMER2_2
Caption: RB1-null organoids were integrated with those from homozygous patient organoids (Supplementary Fig. S19A and **Table S4**)  Click here for additional data file
Genes (37): GPR160 SAG ZNF385A PRNP GUCA1A SAT1 MEST PLEKHB1 PKM PPFIA2 MAP1LC3A ABHD14A PRDX1 ATP1B2 PRMT1 TAFA4 COBLL1 CHRNA3 PTGDS ANKRD33B DHRS3 ID3 RAX2 MAK MAP1LC3B PAX6 RGS16 TYMS EYS SOX11 REEP6 SLC17A7 PMAIP1 STX3 FABP5 EPB41L2 GUCY1A2

Column: szac008_suppl_supplementary_table_s4.docx-4-AMER2
Caption: RB1-null organoids were integrated with those from homozygous patient organoids (Supplementary Fig. S19A and **Table S4**)  Click here for additional data file
Genes (58): MAK COL18A1 CADPS PPFIA2 ZNF385A H4C3 UBE2C TAFA4 MAP1LC3B GUCA1A ABHD14A AKAP9 MEST CYP1B1 EYS REEP6 PLEKHB1 PTGDS CHRNA3 RGS16 IFITM2 SAG ATP1B2 MAP1LC3A DAPL1 METRN EPB41L2 NUSAP1 COBLL1 PTH2 DHRS3 PRNP GUCY1A2 PTTG1 TYMS SAT1 PKM PRDX1 DIO3 FABP5 RXRG SLC17A7 PAX6 ENO2 RAX2 ID3 AKAP12 TF SOX11 GPR160 IFITM3 GPC3 PMAIP1 STX3 HMGB2 ANKRD33B NEUROD4 PRMT1

Column: szac008_suppl_supplementary_table_s4.docx-5-PRSS23
Caption: RB1-null organoids were integrated with those from homozygous patient organoids (Supplementary Fig. S19A and **Table S4**)  Click here for additional data file
Genes (56): VIM GNG8 TMEM97 CENPF MDK FOS ENO2 RBP4 C1QL1 PDE6H VXN TOP2A ARR3 COL1A2 CYP26A1 CAMK2B SCG3 NT5DC2 TRH APOC1 CLU SFRP2 SPP1 PLEKHB1 B2M IGFBP2 PHOX2A CPLX3 CCND1 SOX2 HES1 TMEM70 OLAH MYLK PDC GNG4 CCNE2 EGR1 IGFBP5 MACROH2A1 MPP4 IFT25 RS1 AKAP9 RRAD CPE LAMP5 CRABP1 TUBA4A DKK3 ATP1B1 RTBDN CRX PTN PRCD ZFP36L1

Column: szac008_suppl_supplementary_table_s4.docx-6-ZFP36L2
Caption: RB1-null organoids were integrated with those from homozygous patient organoids (Supplementary Fig. S19A and **Table S4**)  Click here for additional data file
Genes (58): SFRP2 VIM EGR1 TRH PAX6 IER2 IFITM2 PTGDS SMC4 HLA-A SOX2 UBE2S HMGB2 TPX2 IFITM3 PRSS23 TTYH1 HES1 DCT NUSAP1 CKAP2 MKI67 DAPL1 FOS PTN GPC3 PTTG1 COL1A2 H4C3 CRABP1 HSPA1A MDK CKS1B CENPF DIO3 CLU IGFBP5 BIRC5 NEK2 NPC2 UBE2C HLA-B LAMP5 SPP1 MEST TUBB TOP2A CCND1 CYP26A1 ZFP36L1 TF JUNB FABP7 KIFC1 LGALS3 TFF1 DKK3 HLA-DQB1

Column: szac008_suppl_supplementary_table_s4.docx-7-RAD51AP1_1
Caption: RB1-null organoids were integrated with those from homozygous patient organoids (Supplementary Fig. S19A and **Table S4**)  Click here for additional data file
Genes (58): TF CXCR4 TYMS LAMP5 CENPW IGFBP2 FABP7 SSTR2 DAPL1 PMAIP1 SFRP2 CCNE2 PDC BTG3 L1TD1 GADD45A CHGB GPC3 CRABP2 WNT16 CARHSP1 CDCA3 PTGDS NRL APOE PTMA SLBP ROM1 PCLAF TRH CLU BUB3 CENPU VIM IFITM3 COL1A2 NUDT3 TTYH1 CYP26A1 CD81 CLSPN IGFBP5 SPARC FAM111B PPP1CC SPP1 FBL ASF1B DHFR METRN GAP43 TPH1 ODC1 IFT25 SYT1 SHD RBM8A CRABP1

Column: szac008_suppl_supplementary_table_s4.docx-8-PCNA_1
Caption: RB1-null organoids were integrated with those from homozygous patient organoids (Supplementary Fig. S19A and **Table S4**)  Click here for additional data file
Genes (58): PDC NEUROD4 CADM3 CYP26A1 PRDX1 CADPS SIX6 LHX4 STC1 CRYBG3 SLC38A5 PDE6H RCVRN VSX1 HMGN2 IFITM2 C11orf96 SYNE2 RASD1 AIPL1 DLK1 TULP1 FBLN1 TF USP1 ATOH7 TPH1 TLCD3B PCBP4 TMSB15A INSM1 NRL PTGDS DCT CRABP2 SPP1 GNB3 CHODL IFITM3 TAGLN3 LAMP5 SOX4 RCOR2 TTYH1 GSG1 SFRP2 NEUROG1 OTX2 BTBD8 FABP7 UNC119 AKAP9 DLL3 STMN2 AMER2 NEUROD1 BTG1 H4C3

Column: szac008_suppl_supplementary_table_s4.docx-9-SERPINF1_1
Caption: RB1-null organoids were integrated with those from homozygous patient organoids (Supplementary Fig. S19A and **Table S4**)  Click here for additional data file
Genes (59): TOP2A CYP1B1 EGR1 CYP26A1 TF PTN IFITM3 NUSAP1 AIPL1 AKAP9 UBE2C UNC119 SOX2 PTGDS FOS RTBDN IFITM2 CRABP1 PTTG1 DHRS3 SFRP2 COL1A2 CCND1 ZFP36L1 GNGT2 PHOX2A LAMP5 DIO3 CRYM TTYH1 PRSS23 ZFP36L2 RRAD SCG3 CLSTN2 NTM TRH CENPF GUK1 SYP SAT1 SPP1 ARR3 APOE PDC HES1 CLU PDE6H RS1 DKK3 NRN1 IGFBP7 GPC3 VXN MPP4 PLEKHB1 VIM FSTL5 NLK

Column: szac008_suppl_supplementary_table_s4.docx-10-GNB3
Caption: RB1-null organoids were integrated with those from homozygous patient organoids (Supplementary Fig. S19A and **Table S4**)  Click here for additional data file
Genes (54): AKAP12 MAP2 CRABP2 CNTNAP2 ENO3 NEDD4L IMPG2 CD9 DHRS7 CYP26B1 NKAIN4 CRYM PRCD CRX OLFM1 RBP4 TLCD3B IGSF21 MAP1LC3A MYL4 ELFN1 ATP1A3 ARL6IP5 RYBP DPYSL3 SLC17A7 LMOD1 TUBA4A SOX7 SCG5 SLC38A5 SLC38A1 RTN4 ENO2 CC2D2A TTYH1 PLEKHA1 FABP5 TULP1 THY1 CALCOCO2 TMEM38A KCNV2 PEX5L CPE SEZ6L2 GUCA1A THRB FAM107A NUSAP1 SYP PTPRZ1 MLXIP RXRG

Column: szac008_suppl_supplementary_table_s4.docx-12-DAPL1
Caption: RB1-null organoids were integrated with those from homozygous patient organoids (Supplementary Fig. S19A and **Table S4**)  Click here for additional data file
Genes (57): LAMP5 NUDT4 DIO3 NEUROD4 FSTL5 RDH10 UBE2C ZFP36L1 HMGA1 CRMP1 LRRC17 TUBB RRAD HMGB2 FOS PSAT1 TAGLN3 CENPF IGFBP5 UBE2T ALDH1A1 AKAP9 ATP1A3 TULP1 TOP2A STMN1 MGARP TUBB4B CHCHD2 CCND1 NUSAP1 SLC38A5 RXRG TUBA4A GADD45G MAP1LC3A VXN SOX4 TPH1 PAX6 DPYSL3 NEUROG1 TSC22D1 IGSF21 MAP2 SYP CADPS ENO2 UNC119 HSD17B2 CRX DKK3 OTX2 UBE2S SFRP2 IFITM3 CYP1B1

Column: szac008_suppl_supplementary_table_s4.docx-13-DCT_6
Caption: RB1-null organoids were integrated with those from homozygous patient organoids (Supplementary Fig. S19A and **Table S4**)  Click here for additional data file
Genes (34): ELAVL3 RUNX1T1 MAB21L2 BEX2 NSG1 HOXB8 HOXB2 HOXB6 GRIA4 HOXB9 PCSK1N DCX HOXB3 SNCA RBFOX2 NREP SYT4 JPT1 RTN1 PTF1A RND3 ELAVL4 NSG2 CELF4 HOXB5 STMN4 TUBB2A NRXN1 NOVA1 GNG3 MAB21L1 KIF5C CITED2 TUBA1A

Column: szac008_suppl_supplementary_table_s4.docx-13-DCT
Caption: RB1-null organoids were integrated with those from homozygous patient organoids (Supplementary Fig. S19A and **Table S4**)  Click here for additional data file
Genes (57): H4C3 PCBP4 TUBB2B SOX4 NRXN1 HOXB8 MLLT11 GRIA4 HOXB9 RUNX1T1 CD24 PTF1A AIPL1 PDE6H CRMP1 PCSK1N MAB21L2 SNCA SCG3 NOVA1 HOXB2 NSG2 CELF4 CITED2 RND3 ELAVL3 BASP1 TLCD3B ELAVL4 JPT1 TUBB2A HOXB5 SYT4 DCX STMN2 PAX6 GNG3 AMER2 TUBA1A HES6 NSG1 GNB3 GAP43 NRL MAB21L1 RTN1 STMN4 NEUROD1 HOXB6 PDC SOX11 RBFOX2 KIF5C NREP RCVRN BEX2 HOXB3

Column: szac008_suppl_supplementary_table_s4.docx-14-TAGLN3_2
Caption: RB1-null organoids were integrated with those from homozygous patient organoids (Supplementary Fig. S19A and **Table S4**)  Click here for additional data file
Genes (43): FEZ1 VEGFA RPL23 HOXB4 TIMP1 PPP1R14B PLPPR3 SIX3 POU2F2 PRDM13 NNAT SNCG JPH4 SLC16A1 PRPH FNBP1L TAGLN2 CXXC5 EEF1A2 MAPT GRIA2 ZFHX3 SSX2IP ANK3 ONECUT2 BEX4 TMSB10 HOXB7 MARCKS MARCKSL1 PKIA INA CAMK2N1 UCHL1 TMEM123 KIF3A TCEAL7 CELF5 RAB3A MAFB NICOL1 AP1S2 TTC9B

Column: szac008_suppl_supplementary_table_s4.docx-14-TAGLN3
Caption: RB1-null organoids were integrated with those from homozygous patient organoids (Supplementary Fig. S19A and **Table S4**)  Click here for additional data file
Genes (58): CRABP1 ZFHX3 UCHL1 PLPPR3 MARCKS ONECUT2 CRABP2 TULP1 PKIA MKI67 TTC9B PRDM13 MAFB PPP1R14B NEUROD1 PRPH TPH1 CXXC5 NNAT EEF1A2 VXN MAPT KIF3A CD9 TIMP1 BEX4 TAGLN2 FEZ1 VEGFA RPL23 JPH4 HOXB7 SSX2IP FNBP1L PCNA CAMK2N1 CYP1B1 TMEM123 SNCG MARCKSL1 ANK3 ROM1 HOXB4 AP1S2 SLC16A1 PLEKHB1 SIX3 DNER POU2F2 CELF5 NICOL1 GRIA2 CRYM INA TMSB10 RAB3A TCEAL7 BTG3

Column: szac008_suppl_supplementary_table_s4.docx-15-SFRP2_9
Caption: RB1-null organoids were integrated with those from homozygous patient organoids (Supplementary Fig. S19A and **Table S4**)  Click here for additional data file
Genes (35): COL9A2 TIMP3 PCDH7 TFPI2 HSPB1 EFNA5 TMEM98 SLC2A1 PKP4 TYRP1 CXCL14 GJA1 CTSD KRT18 PCP4 SESN3 CRYAB IGFBP6 PLAAT4 LRATD1 COLEC12 SGK1 TRPM3 GNG11 ZIC1 BST2 PARD3 GCHFR MFAP2 ARL4A ID1 ITM2B AOC2 PMEL TKT

Column: szac008_suppl_supplementary_table_s4.docx-15-SFRP2
Caption: RB1-null organoids were integrated with those from homozygous patient organoids (Supplementary Fig. S19A and **Table S4**)  Click here for additional data file
Genes (58): APOE TSC22D1 HSPB1 ID1 ID3 SFRP2 PTGDS LRATD1 CTSD CYP1B1 COLEC12 PCP4 GJA1 KRT18 PKP4 B2M IFITM3 IGFBP7 CLU TIMP3 HSD17B2 TYRP1 FOS TRPM3 SGK1 BST2 GNG11 CXCL14 EFNA5 AOC2 SESN3 TFPI2 CENPF PARD3 ZIC1 LRRC17 SFRP1 TMEM98 SERPINF1 GCHFR MFAP2 PCDH7 CRYAB SLC2A1 PSAT1 COL9A2 PMEL COL1A2 CYP26A1 ALDH1A1 ITM2B TOP2A TKT ARL4A PLAAT4 H4C3 IGFBP6 NPC2

Column: szac008_suppl_supplementary_table_s4.docx-16-CPAMD8_1
Caption: RB1-null organoids were integrated with those from homozygous patient organoids (Supplementary Fig. S19A and **Table S4**)  Click here for additional data file
Genes (56): CADPS MACROH2A1 HMGA1 SYP NCAM1 RXRG UBE2C LMO4 IGFBP5 TAGLN3 TYMS PCDH9 UNC119 GADD45G TTYH1 TF NR2F1 GADD45A BEX1 PCBP4 ENO2 HMGN2 CDON RRAD PCNA TUBB UBE2T PAX6 GPC3 CRYM FTH1 DPYSL3 YWHAH CALD1 MAP1B PCLAF SOX4 ATP1A3 IGSF21 UBE2S TPD52L1 RORB VXN GPM6B MLLT11 CRMP1 TPH1 GNB3 TOP2A PLEKHA1 CYSTM1 NUSAP1 SLC38A5 NT5DC2 PTH2 DAPL1

Column: szac008_suppl_supplementary_table_s4.docx-17-IFITM3
Caption: RB1-null organoids were integrated with those from homozygous patient organoids (Supplementary Fig. S19A and **Table S4**)  Click here for additional data file
Genes (59): ARL6IP1 CYP26A1 CDK1 PTTG1 KIF20B GTSE1 H1-3 MKI67 SMC4 TRH VIM NUF2 CKS2 CLU TPX2 CRABP1 PBK CCNB1 CDCA3 UBE2S CENPF KNSTRN TUBA1C TF AURKA BIRC5 KPNA2 CDKN3 NUSAP1 HMGB2 SPP1 CCND1 CKS1B SFRP2 CKAP2 COL1A2 MAD2L1 CENPE CDC20 SGO2 IGFBP5 PIMREG DLGAP5 CCNB2 TOP2A DKK3 CCNA2 UBE2C HMMR CENPA FABP7 KIF23 CCNA1 NEK2 LAMP5 ZFP36L1 KNL1 PTN ASPM

Column: szac008_suppl_supplementary_table_s4.docx-18-MXD3
Caption: RB1-null organoids were integrated with those from homozygous patient organoids (Supplementary Fig. S19A and **Table S4**)  Click here for additional data file
Genes (36): KIF4A CCDC34 KIF15 GAS2L3 BUB1B BUB1 SPC25 HSP90B1 HJURP DBF4 TTK LSM5 KIF2C KIF14 CEP70 PSRC1 ECT2 NCAPG NCAPD2 DTYMK PLK1 NMU DEPDC1 CALM3 TACC3 RAD21 RTKN2 LMNB1 KIF20A CDC25B ASCL1 CKAP5 CDCA2 TROAP CEP55 KIF11

Column: szac008_suppl_supplementary_table_s4.docx-18-MXD3_1
Caption: RB1-null organoids were integrated with those from homozygous patient organoids (Supplementary Fig. S19A and **Table S4**)  Click here for additional data file
Genes (58): H2AZ1 CALM3 TTK JPT1 KIF20A H2AX KIF2C DEPDC1 TUBB4B CDKN2D RAD21 KIFC1 KIF15 CDC25B MIS18BP1 TUBA1B RTKN2 AURKB HMGB3 NMU PSRC1 TROAP UBE2T CENPW HSP90B1 CDCA8 KIF11 PRC1 ECT2 NCAPD2 NUCKS1 DBF4 CCDC34 TAGLN2 KIF4A NCAPG SGO1 CEP70 DTYMK TACC3 CKAP2L GAS2L3 BUB1B HMGN2 NDC80 PLK1 ASCL1 KIF14 H4C3 LMNB1 CEP55 CKAP5 BUB1 HJURP CDCA2 SPC25 MZT1 LSM5

Column: szac008_suppl_supplementary_table_s4.docx-19-CALM2_1
Caption: RB1-null organoids were integrated with those from homozygous patient organoids (Supplementary Fig. S19A and **Table S4**)  Click here for additional data file
Genes (57): ANP32E TNFSF10 MEIS2 BCAM CD24 NRL CYP26A1 RCVRN KIF18A SACK1D PCBP4 HP1BP3 STMN2 AKAP9 TUBA4A FXYD2 BUB3 MAP1LC3A TULP1 TUBB6 H1-2 DCT FBXO5 GNB3 TPH1 CENPN MAL PDC PPY ATP1A3 UNC119 PDE6H SCG3 RAD51AP1 TMPO AIPL1 LAMP5 SYP OIP5 ENO2 ROM1 EMC9 CPE GPC3 PRR11 RRAD HMGB1 GUK1 CRX IGFBP7 TPM1 GPX3 TLCD3B PAX8 PLEKHB1 AMER2 HMGA1

Column: szac008_suppl_supplementary_table_s4.docx-20-CCL2
Caption: RB1-null organoids were integrated with those from homozygous patient organoids (Supplementary Fig. S19A and **Table S4**)  Click here for additional data file
Genes (30): TNFRSF12A S100A11 CP RGS5 S100A13 PDZK1 AOPEP LHX1 PRDX6 IMPA2 JUN MGP IFITM1 CENPV SST AMIGO2 CHST2 MMP7 ANXA2 GPM6A PPP1R1A IFI6 CCDC198 S100A10 CAV1 SPRY1 MYL12A CFI CCN1 EVA1B

Column: szac008_suppl_supplementary_table_s4.docx-20-CCL2_1
Caption: RB1-null organoids were integrated with those from homozygous patient organoids (Supplementary Fig. S19A and **Table S4**)  Click here for additional data file
Genes (59): OLFM1 HES1 TSC22D1 CAV1 TNFRSF12A THY1 COL18A1 SAT1 HOXB2 DPYSL3 UBE2S PDZK1 MGP CFI IFITM1 PTGDS AMIGO2 DHRS3 CYP1B1 TPD52L1 JUN LHX1 CENPV ANXA2 RGS5 GPM6A SPP1 CP GNG11 MYL12A EVA1B PCLAF RTN4 CPLX3 CHST2 IMPA2 SPRY1 MLLT11 PRDX6 S100A10 S100A11 ID3 TUBA1B S100A13 NDP CCDC198 ALDH1A1 PPP1R1A PAX2 IFI6 AOPEP FOS MMP7 CDH6 JUNB AKAP12 TMSB15A CCN1 SST

Column: szac008_suppl_supplementary_table_s4.docx-23-HPCA_1
Caption: RB1-null organoids were integrated with those from homozygous patient organoids (Supplementary Fig. S19A and **Table S4**)  Click here for additional data file
Genes (57): IFITM3 TUBB GMNN DAPL1 FBL HES1 SFRP2 MDK UBE2C GPC3 CYP26A1 TPH1 HMGA1 ID3 CCND1 IGDCC3 SPP1 VIM RCVRN TOP2A SOX2 DEK SOX11 HLA-B SAT1 NANOS1 HSPA1A PAX6 NKAIN4 CRABP1 SSTR2 RPS4Y1 PTN TFF1 CLU ZFP36L1 TF DKK3 B2M CENPF GAP43 TRH AGL IGFBP2 H4C3 TPRX1 FOS MEST DCT PRSS23 DIO3 LAMP5 COL1A2 RRM2 CHCHD2 IFITM2 EGR1

Column: szac008_suppl_supplementary_table_s4.docx-26-TSHZ2_1
Caption: RB1-null organoids were integrated with those from homozygous patient organoids (Supplementary Fig. S19A and **Table S4**)  Click here for additional data file
Genes (57): CYP1B1 H4C3 NMB ZFP36L2 DIO3 SPARCL1 CRYAB CEBPD UNC119 HOPX RPL27A EGR1 C1QL1 S100A10 PDLIM3 AGT RPS20 HMGB2 GNB3 TRH VIM CYP26A1 CD9 DAPL1 HLA-A TMPO SOX2 RPS6 PTN CST3 MGST1 SAT1 FOS GSTP1 HMGN2 METRN GPC3 IFITM3 TOP2A DEK VGF CENPF ID3 POSTN DCT GNG5 SERPINI1 MDK AIPL1 GFAP IGFBP2 SFRP2 CLU GOLIM4 RPL13A PDE6H NRL

Column: szac008_suppl_supplementary_table_s4.docx-27-ID4
Caption: RB1-null organoids were integrated with those from homozygous patient organoids (Supplementary Fig. S19A and **Table S4**)  Click here for additional data file
Genes (30): PLTP ANGPTL4 F3 IGFBP4 SFRP4 A2M SERPINE2 PON2 RGMA PPP1R17 PSAP BRINP1 SKAP2 LAPTM4B NFIA S100B ITM2A CD99 CA14 SCRG1 HILPDA G0S2 CHPF TMOD1 CDO1 FAM181B ELN COXFA4L2 PRCP VCAN

Column: szac008_suppl_supplementary_table_s4.docx-27-ID4_1
Caption: RB1-null organoids were integrated with those from homozygous patient organoids (Supplementary Fig. S19A and **Table S4**)  Click here for additional data file
Genes (57): CFI CD99 ITM2A HOXB6 F3 SERPINE2 ANGPTL4 HILPDA HOXB8 PTGDS RGMA IGFBP5 COXFA4L2 BRINP1 PLTP NOVA1 VCAN HOXB7 ANXA2 IGFBP4 CA14 LAPTM4B SCRG1 CNN3 S100B HOXB4 PON2 SOX2 HOXB9 APOE IGFBP7 LMO4 PSAP NFIA PPP1R17 GPM6B CDO1 SFRP4 PRCP ELN CD9 VEGFA BAALC FAM181B DHRS3 ITM2B VIM CHL1 TMOD1 CLU GPC3 A2M G0S2 CHPF SLC1A3 SKAP2 CD81

Column: szac008_suppl_supplementary_table_s4.docx-28-HOXB-AS3_1
Caption: RB1-null organoids were integrated with those from homozygous patient organoids (Supplementary Fig. S19A and **Table S4**)  Click here for additional data file
Genes (57): DCLK1 CYP26A1 EDNRB FRZB JUNB SOX11 ATP1A2 TIMP1 PLAAT3 ID2 GATM HOXB2 CNTLN TSC22D4 HOXB3 ATP6AP2 SMIM3 UBE2S BASP1 NUSAP1 SDC3 UBE2C FXYD6 LY6H NTRK2 TPH1 FOS RGS16 WLS LGALS3 TMEM47 TYMS NLRP1 ZFP36L2 TUBB2A RPL13A TKT H2AZ1 TULP1 PCLAF GAS6 SEMA3C HOXA3 VXN CKB BCAN DIO3 SELENOM AKAP9 RPS27L CYP26B1 HOXA5 SRI RXRG ZIC1 EPB41 CHODL

Column: szac008_suppl_supplementary_table_s4.docx-29-SYP
Caption: RB1-null organoids were integrated with those from homozygous patient organoids (Supplementary Fig. S19A and **Table S4**)  Click here for additional data file
Genes (58): GDF15 ANXA2 NRL CCND1 KRT18 PDE6H RRAD PCBP4 KRT19 OTX2 SFRP2 HMGB2 CRABP1 NNAT ATP1A3 AIPL1 MAB21L1 AMER2 KRT17 TRH S100A10 S100A11 CENPF PTH2 GADD45A TLCD3B SLPI SIX6 PDC DCT ANXA1 RCVRN TMSB15A TUBB HMGA1 S100A6 DAPL1 CYP1B1 HMGN2 HES6 PTMA SCG3 STMN2 GNB3 CRX DEK UNC119 NEUROD1 GADD45G PMAIP1 H4C3 KRT13 FTL SOX4 RORB TOP2A STMN1 SLC38A5

Column: szac008_suppl_supplementary_table_s4.docx-31-CPE
Caption: RB1-null organoids were integrated with those from homozygous patient organoids (Supplementary Fig. S19A and **Table S4**)  Click here for additional data file
Genes (58): CADPS HMGB2 TYMS RORB OTX2 BASP1 NEUROD1 DIO3 RXRG TRH CKB PCBP4 TAGLN3 SLC38A5 SFRP2 PDE6H SCG3 TUBB STMN1 HES6 COL1A1 SYP PDC UBE2T HMGN2 TPH1 TOP2A AMER2 DCT GPM6A TMSB15A PSIP1 UNC119 CRX AIPL1 MGP NT5DC2 TUBB2B CHD7 CRABP1 NNAT EPB41 STMN2 MAP2 CENPF SOX4 PCLAF TLCD3B ATP1A3 RCVRN GNB3 COL3A1 CADM1 DEK NRL NCAM1 TUBB4B UBE2C

Column: szac008_suppl_supplementary_table_s4.docx-32-COL1A2_11
Caption: RB1-null organoids were integrated with those from homozygous patient organoids (Supplementary Fig. S19A and **Table S4**)  Click here for additional data file
Genes (30): COL14A1 FOSB ZFP36 PCOLCE COL5A1 FN1 CCN2 MFAP4 DCN COL5A2 LXN COL6A1 PLAC9 ACTA2 COL6A2 TGFBI SERPINH1 OGN MYL9 PLAT EMILIN1 FCGRT TPM2 KERA C7 BGN LUM COL12A1 LGALS1 TAGLN

Column: szac008_suppl_supplementary_table_s4.docx-32-COL1A2
Caption: RB1-null organoids were integrated with those from homozygous patient organoids (Supplementary Fig. S19A and **Table S4**)  Click here for additional data file
Genes (57): IGFBP7 OGN PCOLCE ACTA2 GDF15 APOE RARRES1 SERPINE2 SERPINH1 ZFP36 JUNB FOSB PLAC9 BGN COL5A2 POSTN LXN IFITM3 MYL9 LGALS1 COL6A2 SFRP4 S100A10 FCGRT EMILIN1 COL5A1 SPARC RGS5 TPM2 GSN LUM PLAT LMNA IGFBP5 COL12A1 CCN2 TIMP1 DCN ANXA2 A2M CEBPD IGFBP6 CXCL14 ID3 FN1 ITM2A IGFBP4 VCAN S100A11 FOS TAGLN COL14A1 COL6A1 KERA MFAP4 TGFBI C7

Column: szac008_suppl_supplementary_table_s4.docx-33-SEMA3C
Caption: RB1-null organoids were integrated with those from homozygous patient organoids (Supplementary Fig. S19A and **Table S4**)  Click here for additional data file
Genes (55): STMN2 CAVIN3 AGL RRBP1 OLFM1 AKAP9 PCBP4 COL4A1 HMGN2 SOX4 RXRG CLU KLF2 TPD52 SMC3 PDGFRL GADD45G PMAIP1 CRMP1 PTPRZ1 SSX2IP ATP1B1 GADD45A SOX2 RTN3 CTSK RAX BAZ2B BASP1 CADPS ROM1 NNAT NEUROD4 MLLT11 TTYH1 SLC38A1 MT-ND6 SERPING1 CRYM OTX2 EDN3 NASP DAAM1 EPB41 TMEM97 ARL4C FZD3 PSIP1 WFDC2 LAMP5 SPATS2L TUBA4A CENPV PRRX1 MACROH2A1
